Source: Rummagene, which extracts columns of genes from supplementary tables. Genes are given as human symbols even where the study used another organism, and not in the table's order.

Genes (22): MTR, AIF1, GAPDH, TET1, GABRA1, DNMT1, GABRD, B2M, TET2, GAD1, ACTB, ENO2, GADD45B, GABRA6, TET3, SRD5A1, MTHFR, MAT2B, APOBEC3C, MAT2A, AHCY, H2BC1
Column: pyx075.nxml--Gene_symbol
Caption: use (g), number of drinks per week) and AHCY, MTR, and MTHFR mRNA levels (**Table 3**)  Pearson’s Correlation Analysis of 1-Carbon Metabolism Enzymes with Total Drinking Years, Ethanol Daily Use (g), Number of Drinks Per Week, and Cigarette Smoking BehaviorMAT2AMAT2BAHCYMTRMTHFR

Paper: PMC5716183
